Paper: PMC13104464
Source: Rummagene, which extracts columns of genes from supplementary tables. Genes are given as human symbols even where the study used another organism, and not in the table's order.

Column: 40478_2026_2228_MOESM4_ESM.xlsx-Cluster_enrichment_analysis-Mancuso_2024_PMID_38539015
Genes (618): A2M, AAK1, ABCC4, ABCG2, ABHD3, ABI2, ACAP2, ACIN1, ACTR2, ACY3, ADA2, ADAM10, ADAM28, ADAP2, ADCY7, ADGRG1, ADRB2, AFF1, AFF3, AGR2, AHCYL1, AIG1, AKAP13, AKAP9, ALOX5AP, ANKRD11, ANKRD12, ANKRD44, AOAH, AP1B1, APBB1IP, APLP2, APPL1, APPL2, ARGLU1, ARHGAP12, ARHGAP21, ARHGAP35, ARHGEF40, ARHGEF6, ARL6IP5, ARSG, ASH1L, ATF6, ATF6B, ATF7IP, ATM, ATP13A3, ATP2B1, ATP2C1, ATP6V0B, ATP8B4, ATRAID, ATRX, B3GNT5, BAZ1B, BAZ2B, BCAP31, BCLAF1, BDP1, BIN2, BLNK, BMP2K, BOD1L1, BPTF, BRD10, BROX, BTAF1, C1QA, C1QB, C1QC, C1orf56, C3, C6orf89, CACNB4, CALR, CANX, CAP1, CAPZB, CBL, CCDC47, CCDC50, CCDC88A, CCND1, CCPG1, CCR1, CD164, CD2AP, CD300A, CD302, CD33, CD4, CD46, CD81, CD84, CD86, CD99, CDC50A, CDK12, CECR2, CELF2, CENPC, CEP170, CEP350, CHD1, CHD7, CHD9, CKB, CLSTN1, CLTC, CMTR2, CNPY2, CNPY3, COPS6, CPED1, CPVL, CREB3L2, CREBZF, CREG1, CSF1R, CSF2RA, CSF3R, CSGALNACT1, CSNK1A1, CST3, CTNND1, CTTNBP2, CX3CR1, CYBA, CYBB, CYFIP1, CYSLTR1, CYTH4, DAAM1, DAB2, DDOST, DDX17, DDX46, DDX6, DELE1, DENND11, DEPTOR, DGKZ, DIAPH2, DIP2A, DIP2B, DIPK2A, DNAJB14, DNAJC10, DNAJC3, DOCK10, DOCK2, DOCK4, DOCK8, DPP7, EGFL7, EID1, EIF4G3, ELF2, ELK3, ELMO1, EMB, ENG, ENTPD1, EPB41L2, EPM2AIP1, ERP29, EVL, EZR, FAM133B, FCGR3A, FCGRT, FCHSD2, FEZ2, FGD2, FGL1, FGL2, FILIP1L, FIRRM, FLI1, FMNL3, FNBP1L, FNBP4, FOLR2, FOXN3, FRMD4A, FRMD4B, FSCN1, FUS, FYB1, FZD2, GAB3, GAK, GAL3ST4, GATAD1, GATM, GCC2, GIMAP1, GIMAP4, GIMAP7, GIMAP8, GLIPR1, GNPTAB, GOLGA4, GOLGA8A, GOLGB1, GPR183, GPR34, GSTM2, GSTM3, GTF2I, HACD3, HMGB1, HNRNPA2B1, HNRNPA3, HNRNPH1, HP1BP3, HPGDS, HPS3, HSD17B12, HSP90B1, HTRA1, IFI16, IFNGR1, IFT74, IGF1, IGSF10, IGSF21, IGSF6, IKBKB, IKZF1, IL13RA1, IL3RA, IL6R, IL6ST, INPP5D, IRAG2, IRF2BP2, ITGAM, ITGB1, ITM2B, ITM2C, ITPR2, ITPRIPL2, ITSN2, IVD, JAG1, JAK1, JKAMP, JMJD1C, KANK2, KANSL1, KCNQ3, KCTD12, KCTD7, KDELR1, KDELR2, KDM7A, KIF20B, KLHL9, KMT2A, KMT2C, KMT2E, KTN1, LAPTM4A, LAPTM5, LBR, LDLRAD4, LEPROT, LHFPL2, LMAN1, LONP2, LPAR5, LPAR6, LPCAT2, LPIN2, LRRC4, LRRC8C, LST1, LTC4S, LUC7L3, LUZP1, LY86, LYST, LYVE1, M6PR, MACF1, MAF, MAML1, MAML2, MAML3, MAP3K5, MAP4K4, MARCKS, MATR3, MBD4, MBNL1, MCF2L, MCF2L2, MDM4, ME2, MED12L, MED13L, MEF2A, MEF2C, MERTK, MESD, MGST2, MIA3, MILR1, MIS18BP1, MKNK1, MLEC, MMRN1, MNDA, MOB1B, MPEG1, MPHOSPH8, MPZL1, MRC1, MRC2, MTDH, MTMR4, MTUS1, MYCBP2, MYO1F, N4BP2L2, NAGA, NAIP, NASP, NAV3, NCKAP1L, NCKAP5, NDFIP1, NDRG2, NHLRC3, NIPBL, NKTR, NME3, NPC1, NRDC, NRIP1, NRP1, NSD1, NSD3, NUDT3, OCIAD1, OFD1, OGA, OLFML3, ORMDL1, OS9, OSBPL11, OTULINL, P2RY12, P2RY13, P3H2, PABPN1, PAK2, PALD1, PAQR8, PARP1, PAXBP1, PCDH12, PCED1B, PCM1, PDCD6IP, PDIA3, PDIA6, PHF14, PHF3, PHIP, PHKB, PICALM, PIK3R1, PJA2, PKN2, PLAT, PLD3, PLD4, PLXDC1, PLXDC2, PMEPA1, PMP22, PNISR, PNN, POGLUT3, POGZ, PPIB, PPP3CA, PPP6R2, PPT1, PRDX4, PREX1, PRKCA, PRKDC, PRMT2, PRP4K, PRPF38B, PRR14L, PRRC2B, PSAP, PSIP1, PTAFR, PTPN14, PTPRC, PTPRE, PTTG1IP, QKI, QSER1, RAC1, RB1, RBM19, RBM25, RBM39, RBM41, RBM6, RBMX, RCBTB2, RCSD1, REEP5, RERE, RESF1, RGS18, RIN2, RNASE6, RNASET2, RNF13, RNF149, RNPC3, ROCK1, ROCK2, RPN2, RRBP1, RSRP1, RTN3, RUBCNL, RYR1, S100Z, SALL1, SAMHD1, SAMSN1, SARAF, SCAF11, SCAMP2, SDCCAG8, SEC11C, SEC62, SEL1L, SELPLG, SEMA4D, SENP6, SERINC1, SERINC3, SERPINB6, SERPINF1, SESN3, SETD2, SETX, SF3B1, SFMBT2, SFPQ, SHPRH, SHTN1, SIGLEC10, SIGLEC8, SIPA1L2, SLC15A2, SLC39A10, SLC40A1, SLC43A2, SLC4A7, SLC7A8, SLC8A1, SLC9A9, SLCO2B1, SLF2, SMAP2, SMC1A, SMC5, SMYD3, SNX13, SNX18, SON, SORL1, SP100, SPCS2, SPCS3, SPECC1, SPEN, SPINT2, SPRED1, SRGAP1, SRGAP2, SRRM1, SRRM2, SRSF1, SRSF11, SRSF5, SRSF7, SSBP2, SSR1, SSR4, ST6GAL1, ST8SIA4, STAB1, STAG2, STING1, STX7, SUCNR1, SUSD3, SYK, SYT6, TACC1, TAL1, TAX1BP1, TBC1D22A, TBC1D5, TBC1D9, TBXAS1, TCF12, TECR, TET2, TGFB1, TGFBR2, TGOLN2, TIAM1, TLE4, TLN1, TLN2, TLR1, TLR10, TLR4, TLR6, TM6SF1, TM9SF2, TM9SF3, TMBIM6, TMED4, TMEM119, TMEM123, TMEM273, TMEM50A, TMEM59, TMIGD2, TMPO, TMT1A, TMX1, TNFRSF13C, TNFRSF1A, TNFRSF1B, TNFRSF21, TNFSF10, TNRC6B, TP53INP1, TPM1, TPR, TRAF3IP3, TRAM1, TRIM38, TRIM44, TRIM73, TRIP11, TSPAN3, TTC14, TUG1, TUT4, U2SURP, UBL3, UBXN4, UFL1, UNC50, USP15, USP33, USP34, USP53, VASH1, VPS13C, VPS35, VSIG4, VSIR, WASF2, WASHC4, WDR74, WLS, WSB1, XBP1, XRCC5, YIPF4, YTHDC1, YTHDC2, YWHAH, ZDHHC14, ZEB2, ZFC3H1, ZFHX3, ZFP36L2, ZFYVE16, ZKSCAN1, ZMAT1, ZMYND11, ZNF106, ZNF141, ZNF148, ZNF207, ZNF280D, ZNF292, ZNF302, ZNF638, ZNF644, ZNF652, ZNF655, ZNF708, ZNF721, ZNF91, ZNRF2, ZRANB2, ZSWIM6

Column: 40478_2026_2228_MOESM4_ESM.xlsx-Cluster_enrichment_analysis-Unnamed_64
Genes (393): A2M, ABCA1, ABCC5, ABHD12, ACAP1, ACTB, ACTG1, ADAM9, ADAMDEC1, ADAP2, AGR2, AKR1B1, AKR7A2, ALDH2, ALOX5AP, ANOS1, ANTXR1, ANXA1, ANXA6, AP1B1, AP1S2, APLP2, APMAP, APOC1, APOE, ARL6IP1, ARPC1B, ASAH1, ASGR2, ATOX1, ATP1B1, ATP6AP1, ATP6AP2, ATP6V0B, ATP6V1B2, ATP6V1F, ATP6V1G1, BASP1, BHLHE41, BLVRB, BMP2K, BRI3, BST2, C12orf75, C1QA, C1QB, C1QC, C3, C3AR1, C5AR1, CADM1, CALM1, CANX, CARD9, CCL2, CCL3, CCL4, CCND3, CCR1, CCR6, CD14, CD163, CD1A, CD1C, CD1E, CD207, CD36, CD63, CD68, CD74, CD81, CD84, CD9, CDC42BPA, CDK1, CDK2AP2, CDKN1A, CEBPB, CEBPD, CENPF, CHI3L1, CIITA, CKB, CLEC10A, CLEC11A, CLEC5A, CLIC1, CLNK, CLTC, CMKLR1, CNN2, COMMD6, COTL1, CPVL, CREG1, CRYBB1, CST3, CTNNB1, CTSA, CTSB, CTSD, CTSL, CTSS, CTSZ, CTTNBP2, CYFIP1, DAB2, DENND1B, DNASE2, DNPH1, DOCK4, DSE, EHD1, ENG, EPB41L2, EPB41L3, ERCC1, FABP5, FAM107B, FAM89A, FAM89B, FBXO2, FCER1A, FCGBP, FCGR1A, FCGR3A, FCGRT, FERMT3, FGL2, FGR, FILIP1L, FLNA, FSCN1, FTH1, FTL, FUCA1, FUT7, FXYD5, GALC, GAPT, GAS7, GATM, GCA, GCLC, GDI2, GLIPR1, GLMP, GLUL, GM2A, GNA15, GNB4, GNPDA1, GNS, GPNMB, GPR34, GPX4, GRN, GSTO1, GYPC, H4C3, HERPUD1, HEXA, HEXB, HIF1A, HIP1, HLA-DMA, HLA-DOA, HLA-DPA1, HLA-DPB1, HLA-DQA1, HLA-DQB1, HLA-DRA, HLA-DRB1, HM13, HMGB2, HMOX1, HNMT, HPCAL1, HSD17B14, HSD17B4, HTRA1, ICAM3, ID3, IDH1, IER5L, IFI6, IFITM2, IGF1, IGFBP4, IGSF6, IL18, IRF8, ITGB5, IVNS1ABP, JAML, JCHAIN, JUND, KCNAB2, KCNK6, KCTD12, KPNA2, KRT18, LACC1, LAMP1, LAMP2, LCP1, LDHB, LGALS1, LGALS3, LGMN, LHFPL2, LIMD2, LIMS1, LIPA, LRP1, LSP1, LST1, LTB, LY96, LYSET, LYZ, M6PR, MAF, MAFB, MAP4K4, MARCKS, MBD4, MFSD1, MGST3, MKI67, MMD, MMP14, MPP1, MPZL2, MRC1, MRPL14, MS4A6A, MS4A7, MSR1, MT-ND5, MTR, MTUS1, MYL12A, MYL12B, MYOF, NAA20, NAGK, NCF1, NCOA4, NEK6, NIBAN1, NINJ1, NISCH, NPC2, NPL, NRP1, NT5DC2, NUAK1, NUSAP1, OSBPL1A, P2RY13, PAK1, PCLAF, PDE4DIP, PEA15, PFN1, PGA5, PILRA, PKIB, PLA2G7, PLAC8, PLAUR, PLD3, PLEKHO1, PLIN2, PLP2, PLXDC2, PLXND1, PMP22, PPA1, PPM1N, PPP1R12A, PRDX5, PRELID1, PRKCB, PSAP, PSMB9, PSTPIP2, PTMS, PYCARD, PYGL, QKI, RAB13, RAB31, RAB3IL1, RAB42, RAP2B, RASSF4, RBPJ, RCBTB2, RDH11, REEP5, RENBP, RETN, RGL1, RGS1, RHOC, RHOG, RNASE2, RNASET2, RNF13, RNF149, RPS19, RUNX3, S100A10, S100A4, S100A6, S100A9, S100B, SAMSN1, SASH1, SAT1, SCARB2, SDCBP, SDS, SELENOP, SERPINB6, SERPINF1, SGPL1, SH3BGRL3, SH3PXD2A, SLAMF7, SLAMF8, SLC11A1, SLC15A3, SLC18A2, SLC29A1, SLC38A2, SLC43A3, SLC7A7, SLC7A8, SLCO2B1, SMCO4, SMYD3, SNX6, SOCS6, SOD2, SORL1, SPINT2, SPP1, SPTBN1, SQSTM1, SRGN, SSPN, STAB1, STK17A, STK17B, SUB1, TACSTD2, TBC1D4, TESC, TEX30, TGFBI, TGFBR1, TGFBR2, TIMP2, TLE5, TLR10, TLR2, TMEM144, TMIGD3, TMSB10, TNFRSF14, TNFRSF1B, TOP2A, TPD52L2, TPX2, TRAF3IP3, TREM2, TRPM4, TSPAN33, TTYH3, TUBB, TXNIP, TYMS, UQCC5, USP53, VASP, VEGFB, VIM, VSIG4, YWHAH, ZEB2

Column: 40478_2026_2228_MOESM4_ESM.xlsx-Cluster_enrichment_analysis-Unnamed_68
Genes (553): A2M, ABCC4, ABCC5, ABHD12, ABI3, ACAT2, ACP5, ACTB, ACTG1, ACTR2, ACY3, ADAM9, ADAMDEC1, ADGRG1, ADGRG5, AGR2, AIF1, AKNA, AKR7A2, ALAS1, ALDH2, ALOX5AP, AMDHD2, ANP32B, ANXA1, ANXA2, ANXA4, ANXA5, APBB1IP, APEX1, APOC1, APOE, APRT, ARHGAP9, ARHGDIB, ARID5B, ARL4C, ARPC1B, ARPC2, ASAH1, ASAP1, ASGR2, ATF3, ATOX1, ATP1B1, ATP5IF1, ATP6AP1, ATP6V0B, ATP6V0D2, ATP6V1B2, ATP6V1C1, ATP6V1D, ATP6V1F, ATP6V1G1, BCL2A1, BIN2, BRI3, C12orf75, C1QA, C1QBP, C1orf162, C3, C3AR1, C5AR1, CADM1, CALCOCO2, CALM2, CAMK1, CAP1, CARD9, CCDC85B, CCL20, CCL3, CCL3L1, CCL4, CCL4L2, CCND1, CCND3, CCR6, CD1C, CD1E, CD207, CD33, CD4, CD52, CD63, CD68, CD74, CD83, CD84, CD9, CDK2AP2, CDS2, CEBPB, CENPF, CERT1, CFL1, CHI3L1, CIITA, CKB, CKLF, CKS1B, CLEC10A, CLN8, CLTB, CNN2, COMMD6, CORO1A, COTL1, COXFA4L3, CPED1, CREG1, CSF1R, CST3, CST7, CSTB, CTNNB1, CTNND1, CTSA, CTSB, CTSD, CTSL, CTSZ, CTTNBP2, CX3CR1, CXCL16, CXCL8, CYB561A3, CYBA, CYBB, CYP27A1, CYSLTR1, CYSTM1, DAPP1, DBI, DCTPP1, DEK, DENND2D, DHCR7, DNASE2, DOCK8, DUSP23, DUSP4, DUT, EEF1B2, EFHD2, EHD1, ELL2, ELOC, ERCC1, EZR, FABP3, FABP5, FADS1, FAM20C, FCER1A, FCGBP, FCGRT, FDFT1, FDPS, FERMT3, FFAR4, FGD2, FGL2, FILIP1L, FKBP1A, FNBP1, FNIP2, FPR1, FTH1, FTL, FUCA1, FYB1, GABARAPL1, GABARAPL2, GADD45B, GAPT, GCLC, GCLM, GDI2, GIMAP4, GK, GLA, GLIPR1, GLMP, GLUL, GM2A, GMFG, GNA13, GNA15, GNAI2, GNB4, GNPDA1, GNS, GOLIM4, GPNMB, GPR183, GPR84, GPRIN3, GPX4, GRINA, GRK2, GRN, GSR, GSTO1, GYPC, H2AZ1, H2AZ2, H4C3, HACD4, HAVCR2, HCLS1, HERPUD1, HEXA, HEXB, HLA-DMA, HLA-DPA1, HLA-DPB1, HLA-DQA1, HLA-DQB1, HLA-DRA, HLA-DRB1, HM13, HMGB1, HMGB2, HMGCR, HMGCS1, HMGN2, HMOX1, HNRNPA1, HNRNPA2B1, HNRNPAB, HSD17B14, HSD17B4, HTRA1, HTRA4, ICAM3, ID2, IDI1, IER5L, IFI30, IFITM2, IGF2R, IL17RA, IL18, IL1B, IL4I1, IL6ST, INPP5D, INSIG1, IQGAP2, ITGAM, ITGAX, ITGB7, JAML, KCNK6, KLHL24, KLHL6, LAMP1, LAMP2, LCP1, LGALS1, LGALS3, LGMN, LIMS1, LIPA, LITAF, LPL, LRPAP1, LSM7, LST1, LTB, LTC4S, LY96, LYSET, M6PR, MAFB, MAP1LC3B, MARCKSL1, MBNL1, MCOLN1, ME1, MEF2A, MEF2C, MGAT1, MGST3, MITF, MKI67, MKNK1, MLEC, MMP14, MPP1, MRPS6, MS4A6A, MSMO1, MSR1, MT-ND1, MT-ND5, MT2A, MTDH, MYH9, MYO1E, MYO1F, NAA38, NAGK, NAMPT, NASP, NCF1, NCF4, NCOA4, NDRG2, NDUFA12, NDUFAF8, NEU1, NFE2L2, NHP2, NME1, NOP10, NPL, NQO1, NT5DC2, NUAK1, NUCKS1, NUCLEOLIN, OLFML3, OLR1, OTOA, OTULINL, P2RX4, P2RY13, P2RY6, PA2G4, PAK1, PALD1, PARK7, PARM1, PARP1, PCLAF, PDE4DIP, PFN1, PGA5, PGD, PHLDA1, PHPT1, PIGR, PILRA, PKIB, PLA2G7, PLAC8, PLAUR, PLBD1, PLD4, PLEKHO1, PLIN2, PPA1, PPM1G, PPM1N, PPP1R14B, PRDX1, PRELID1, PREX1, PRKCA, PRKDC, PRPF38B, PRXL2A, PSAP, PSMC4, PSME2, PTCRA, PTMA, PYCARD, RAB13, RAB1A, RAB20, RAB42, RAC1, RALA, RAN, RANBP1, RAP2B, RASGRP3, RB1, RBPJ, RDH11, RENBP, RETN, RFLNB, RGCC, RGS1, RGS18, RGS19, RHOG, RHOQ, RIT1, RNASET2, RNF13, RPL10A, RPL13, RPL13A, RPL14, RPL18A, RPL21, RPL23A, RPL24, RPL27, RPL27A, RPL28, RPL3, RPL30, RPL31, RPL32, RPL34, RPL35, RPL35A, RPL36, RPL37, RPL37A, RPL38, RPL4, RPL41, RPL5, RPL6, RPL7A, RPL8, RPLP2, RPN2, RPS11, RPS13, RPS14, RPS15, RPS15A, RPS16, RPS18, RPS19, RPS2, RPS21, RPS23, RPS25, RPS26, RPS27, RPS29, RPS3, RPS3A, RPS5, RPS6, RPS6KA3, RPS8, RPSA, RRAGC, RRAGD, RTN4, RUNX3, RXRA, S100A4, S100A8, S100A9, S100B, SAMHD1, SAT1, SC5D, SCD, SDCBP, SDS, SERPINI1, SFMBT2, SGK1, SGTB, SH3BP1, SIGLEC10, SIRPA, SLA, SLAMF7, SLC11A1, SLC11A2, SLC15A3, SLC16A10, SLC17A5, SLC39A1, SLC5A3, SMS, SNCA, SNRPB, SNRPD1, SOAT1, SOD2, SPART, SPN, SPP1, SQLE, SQSTM1, SRGN, SRM, SRSF3, SSR1, STARD4, STK17A, STK17B, STMN1, SUCNR1, SUSD3, TAGLN2, TALDO1, TCEAL9, TESC, TFRC, TGFB1, TGFBI, TGFBR1, TIMP1, TIMP2, TIMP3, TIPE2, TKT, TLR10, TMA7, TMEM144, TMEM70, TMEM97, TMPO, TMSB10, TNFAIP2, TNFRSF14, TOP1, TOP2A, TPM3, TPX2, TREM2, TSPAN33, TTYH3, TUBA1A, TUBA1B, TUBB, TXN, TXNIP, TXNRD1, TYMS, UGCG, UQCR10, UQCRH, UQCRQ, VAMP8, VASP, VAT1, VEGFB, VSIR, WARS1, WBP2, YWHAB, YWHAH, ZC3H12C, ZFAND5, ZFP36L2, ZFYVE16

Column: 40478_2026_2228_MOESM4_ESM.xlsx-Cluster_enrichment_analysis-Unnamed_69
Genes (523): A2M, ABCA1, ACAT2, ACER3, ACTG1, ACTR2, ACTR3, ADA2, ADAM28, ADAMDEC1, ADISSP, ADORA3, ALDH7A1, ALYREF, ANAPC11, ANAPC15, ANLN, ANP32A, ANP32B, ANP32E, ANXA1, AP1S2, APBB1IP, APOE, APRT, ARHGAP11A, ARL4C, ARL6IP1, ARPC2, ARPC3, ASAH1, ASGR2, ASPM, ASXL1, ATOX1, ATP1B1, ATP5IF1, ATP6AP2, ATP6V0E1, ATP6V1F, ATP6V1G1, AURKA, AURKB, B3GNT5, BANF1, BARD1, BAZ1A, BCL2L12, BEX4, BHLHE41, BIRC5, BLVRB, BRCA2, BRI3BP, BST2, BTG2, BUB1, BUB1B, BUB3, BZW1, C1QA, C3AR1, CALM2, CALM3, CALR, CBX3, CBX5, CCAR1, CCDC18, CCDC85B, CCDC88A, CCL3, CCL4, CCNA2, CCNB1, CCNB2, CCND1, CCNF, CCNI, CCT5, CD14, CD163, CD4, CD68, CDC20, CDC25B, CDC42, CDCA2, CDCA3, CDCA8, CDK1, CDK2AP2, CDK5RAP2, CDK6, CDKN2A, CDKN2C, CDKN3, CELF2, CENPA, CENPE, CENPF, CENPK, CENPM, CENPN, CENPW, CEP350, CEP55, CFL1, CHCHD10, CHCHD2, CIP2A, CISD3, CIT, CKAP2, CKAP2L, CKAP5, CKB, CKS1B, CKS2, CLIC1, CNFN, CNIH4, CNTRL, COMT, COX14, COX20, COX8A, CPVL, CST3, CSTB, CTSA, CTSB, CTSC, CTSD, CTSL, CXCL16, CYFIP1, DAZAP1, DBF4, DCAF7, DCK, DCP2, DCTN3, DCXR, DDX21, DDX39A, DDX6, DEK, DEPDC1, DEPDC1B, DHCR24, DIAPH3, DLGAP5, DNAJC8, DNASE2, DNMT1, DNPH1, DOCK4, DSTN, DTYMK, DYNLL1, EBP, ECT2, EEF1A1, EID1, EIF4A2, EIF4G2, EIF5A, EMC9, EMP3, ENG, ENHO, ENSA, ENTPD1, ENY2, ERG28, ERH, EXOSC8, FABP5, FADS1, FAM162A, FANCI, FCER1A, FCER1G, FCGR1A, FCGRT, FCMR, FDFT1, FDPS, FOXM1, FSCN1, FTH1, FTL, FUBP1, FUCA1, FUOM, G2E3, GAPDH, GATM, GGH, GLRX5, GM2A, GNAI2, GNB1, GNB2, GNG5, GPNMB, GPR183, GPR84, GPSM2, GSTM3, GSTP1, GTSE1, H1-2, H2AX, H2AZ1, H2AZ2, H3-3A, H3-3B, H4C3, HADHA, HDGF, HERC5, HEXA, HJURP, HLA-DMB, HLA-DQA1, HM13, HMG20B, HMGB1, HMGB2, HMGB3, HMGCR, HMGCS1, HMGN1, HMGN2, HMGN5, HMMR, HMOX1, HNRNPA1, HNRNPA2B1, HNRNPA3, HNRNPC, HNRNPD, HNRNPDL, HNRNPH1, HNRNPH3, HNRNPK, HNRNPM, HNRNPR, HNRNPUL1, HP1BP3, HSD17B11, HSD17B14, HSP90B1, ID3, IDH2, IDI1, IGF1, IK, IL1B, ILF2, INCENP, INSIG1, IQGAP1, IRF2BP2, IRF8, ISG15, ITGA6, ITM2B, JPT1, KHDRBS1, KIF11, KIF14, KIF15, KIF18A, KIF20A, KIF20B, KIF22, KIF23, KIF2C, KIF4A, KIF5B, KIFC1, KMT5A, KNL1, KNSTRN, KPNA2, KPNB1, LAMP1, LBR, LDHA, LGALS1, LGALS3, LGMN, LIMD2, LIPA, LMNB1, LMO7, LRMDA, LRP1, LRRFIP1, LSM3, LSM4, LSM5, LSP1, LTB, LY96, LYSET, LYZ, MAD2L1, MARCKSL1, MAZ, MCRIP2, MELK, MIS18BP1, MKI67, MRC1, MRPL51, MRPS18C, MS4A4A, MS4A7, MSMO1, MSR1, MT-ATP6, MT-ND5, MT-ND6, MTHFD2, MTPN, MXD4, MZT1, MZT2A, MZT2B, N4BP2L2, NABP1, NASP, NBDY, NCAPD2, NCAPG, NCAPG2, NCAPH, NDC80, NEK2, NICOL1, NME3, NPL, NPTN, NUCKS1, NUDT1, NUF2, NUSAP1, ODF2, PARPBP, PCLAF, PCNT, PDE4DIP, PEBP1, PEPD, PFDN5, PHF19, PIF1, PILRA, PLA2G7, PLAC8, PLIN3, PLK1, PLXDC2, PNRC1, POLE3, PPIA, PPM1N, PPP1CA, PRC1, PRDX1, PRNP, PRR11, PRR13, PRRC2C, PSAP, PSMA4, PSMB3, PSMB6, PSMC3, PSMD2, PSME2, PTGES3, PTMA, PTMS, PTPRE, PTTG1, PTTG1IP, PYGL, RAB32, RAB42, RAC1, RAC2, RACGAP1, RAD21, RAN, RANGAP1, RBBP7, RBM8A, RBMX, RCBTB2, RCCD1, RESF1, RNASE2, RNASET2, RNF26, RNF5, RPA3, RPL34, RPL39L, RPS27L, RUNX3, S100A8, S100A9, S100B, SACK1D, SAPCD2, SAT1, SCLT1, SELENOP, SERPINB6, SERPINF1, SET, SFPQ, SGO1, SGO2, SH3BGRL, SHCBP1, SKA2, SLAMF8, SLCO2B1, SMC1A, SMC2, SMC4, SMYD3, SNCA, SNRPA, SNRPA1, SNRPB, SNRPD1, SNRPD2, SNRPE, SNRPF, SNRPG, SNRPN, SOD2, SON, SPAG5, SPC24, SPDL1, SPP1, SQLE, SQSTM1, SRGN, SRP9, SRSF3, SRSF7, STAB1, STMN1, SUN2, TACC3, TCEAL4, TCEAL8, TEX264, TGFBR1, TIMM10, TIMP2, TK1, TMED9, TMEM106C, TMEM160, TMEM71, TMEM97, TMPO, TNFRSF14, TOP1, TOP2A, TPM3, TPM4, TPR, TPST2, TPX2, TRAPPC6A, TREM2, TRIOBP, TRMT112, TROAP, TTF2, TTK, TUBA1A, TUBA1B, TUBA1C, TUBB, TUBB4B, TXN, TXNDC12, TYMS, TYROBP, UBALD2, UBB, UBE2C, UBE2F, UBE2S, UQCC2, UQCR11, USP53, VDAC3, VIM, VSIG4, VSIR, XPO1, XRCC6, YBX1, YWHAE, YWHAH, YWHAQ, YWHAZ, ZDHHC12, ZMAT3, ZWINT

Column: 40478_2026_2228_MOESM4_ESM.xlsx-Cluster_enrichment_analysis-Unnamed_70
Genes (840): A1BG, A2M, ABCA1, ACAT2, ACOT7, ACTL6A, ACYP1, ADA2, ADAMDEC1, ADISSP, ADORA3, AGR2, AKR7A2, ALDH7A1, ALKBH7, ALYREF, ANAPC11, ANLN, ANOS1, ANP32B, ANP32E, ANXA1, AP1S2, APOC1, APOE, ARHGAP11A, ARHGAP11B, ARHGEF39, ARL4C, ARL6IP1, ARPP19, ASAH1, ASF1B, ASPM, ASRGL1, ATAD2, ATAD5, ATF5, ATOX1, ATP1B1, ATP6AP1, ATP6AP2, ATP6V0A1, ATP6V0E1, ATP6V1F, ATP6V1G1, AURKA, AURKB, B2M, B3GNT5, BANF1, BARD1, BAX, BAZ1B, BCL2L12, BEX4, BHLHE41, BID, BIN2, BIRC5, BLM, BLVRB, BRCA1, BRCA2, BRD7, BRI3, BRI3BP, BRIP1, BST2, BTF3, BTG3, BUB1, BUB1B, BUB3, C1QA, C1QC, C21orf58, C3AR1, C5AR1, C9orf40, CACYBP, CALM2, CALM3, CAPZB, CARHSP1, CASP1, CBFB, CBX3, CBX5, CCDC14, CCDC167, CCDC18, CCDC34, CCDC85B, CCL2, CCL3, CCL4, CCNA2, CCNB1, CCNB2, CCND1, CCNE2, CCNF, CCP110, CCT5, CD14, CD163, CD1C, CD36, CD63, CD68, CDC20, CDC25B, CDC25C, CDC45, CDC6, CDCA2, CDCA3, CDCA4, CDCA5, CDCA8, CDK1, CDK5RAP2, CDKN1A, CDKN2A, CDKN2C, CDKN2D, CDKN3, CDT1, CENPA, CENPC, CENPE, CENPF, CENPH, CENPK, CENPL, CENPM, CENPN, CENPP, CENPS, CENPU, CENPW, CENPX, CEP152, CEP350, CEP55, CEP57, CEP78, CFL1, CHAF1A, CHCHD10, CHCHD2, CHD4, CHEK1, CIP2A, CIT, CKAP2, CKAP2L, CKAP5, CKLF, CKS1B, CKS2, CLN8, CLSPN, CMC2, CMKLR1, CNTRL, COA1, COMMD4, COMMD6, COPRS, COPS3, COQ2, CORO1B, COX17, COX20, COX8A, CPVL, CREBRF, CREG1, CSE1L, CST3, CST7, CSTB, CTCF, CTNNAL1, CTSA, CTSB, CTSD, CTSL, CTSS, CTSZ, CXCL16, DAB2, DBF4, DCK, DCP2, DCTN3, DDB2, DDX39A, DEK, DEPDC1, DEPDC1B, DERL3, DHCR24, DHFR, DHX9, DIAPH1, DIAPH3, DLGAP5, DNAJC21, DNAJC8, DNAJC9, DNASE2, DNMT1, DOCK4, DONSON, DSCC1, DSN1, DTL, DTYMK, DUT, DYNC2I2, E2F2, E2F7, E2F8, EBP, ECI1, ECT2, EEF1A1, EEF2, EIF1, EIF1AX, EIF3E, EIF4A2, EIF4A3, EIF4B, EIF5A, EMC9, ENG, ENHO, ENO1, ENSA, ENY2, ERG28, ERH, ESCO2, ESPL1, EXOSC8, EXOSC9, EZH2, FADS1, FADS2, FAM111A, FAM111B, FAM20C, FANCA, FANCD2, FANCI, FBXO5, FCER1G, FCGR1A, FCGR3A, FCGRT, FCMR, FDFT1, FDPS, FEN1, FERMT3, FIGNL1, FKBP3, FOXM1, FOXN3, FSCN1, FTH1, FTL, FUCA1, FUS, FXYD5, G3BP1, GAPDH, GAS7, GEN1, GGCT, GGH, GINS1, GINS2, GLMP, GM2A, GMNN, GMPS, GNAI2, GNB2, GNS, GPAA1, GPNMB, GPR34, GPR84, GPSM2, GRINA, GRN, GSTP1, GTSE1, GUSB, H1-10, H1-2, H1-3, H1-4, H1-5, H2AC12, H2AC20, H2AX, H2AZ1, H2AZ2, H2BC15, H2BC9, H3-3A, H4C3, HADH, HAT1, HAUS1, HAUS8, HDAC2, HDGF, HELLS, HEXA, HINT2, HIRIP3, HJURP, HLA-DMB, HLA-DPB1, HLA-DQA1, HLA-DQB1, HLTF, HM13, HMGA1, HMGB1, HMGB2, HMGB3, HMGN1, HMGN2, HMGN5, HMGXB4, HMMR, HMOX1, HNRNPA1, HNRNPA2B1, HNRNPA3, HNRNPAB, HNRNPD, HNRNPDL, HNRNPF, HNRNPH1, HNRNPH3, HNRNPM, HNRNPR, HNRNPU, HNRNPUL1, HP1BP3, HPRT1, HSD17B14, HSP90AA1, HSPD1, HTATSF1, ID1, ID2, IDH1, IDH2, IFI16, IFI6, IFT25, IGF1, IGFBP4, IL1B, ILF2, ILF3, INCENP, INSIG1, IPO9, IRF2BP2, ISG15, ITGAX, ITGB1BP1, ITGB3BP, ITM2B, JADE1, JPT1, KCNK6, KCTD12, KHDRBS1, KHSRP, KIF11, KIF14, KIF15, KIF18A, KIF18B, KIF20A, KIF20B, KIF22, KIF23, KIF2A, KIF2C, KIF4A, KIF5B, KIFC1, KLF6, KMT5A, KNL1, KNSTRN, KNTC1, KPNA2, KPNB1, LACC1, LAMP1, LBR, LDHA, LGALS1, LGALS3, LGMN, LIG1, LIMD2, LIPA, LMNB1, LMNB2, LMO2, LPAR6, LRP1, LRR1, LSM2, LSM3, LSM4, LSM5, LSM8, LY96, M6PR, MACROH2A1, MAD2L1, MAF, MAFB, MAGOHB, MARCKSL1, MASTL, MAZ, MBD2, MCM10, MCM3, MCM4, MCM5, MCM6, MCM7, MCM8, MCRIP2, MCUB, MEA1, MELK, MGME1, MIF, MIS18A, MIS18BP1, MKI67, MMS22L, MND1, MPHOSPH9, MRC1, MRPL11, MRPL18, MRPL27, MRPL51, MRPS16, MS4A7, MSH2, MSR1, MT-ATP6, MT-ND5, MT-ND6, MTFR2, MTHFD1, MTUS1, MXD3, MXD4, MYBL2, MYL12A, MZT1, MZT2A, MZT2B, N4BP2L2, NABP1, NACA, NAIP, NAP1L4, NASP, NCAPD2, NCAPD3, NCAPG, NCAPG2, NCAPH, NCAPH2, NCF1, NCOA4, NDC1, NDC80, NEK2, NETO2, NFATC2IP, NIBAN1, NICOL1, NINJ1, NME4, NONO, NOP10, NOP56, NPL, NRGN, NRM, NRP1, NSD2, NUCB2, NUCKS1, NUCLEOLIN, NUDT1, NUDT21, NUDT8, NUF2, NUMA1, NUP155, NUP50, NUP62, NUSAP1, OIP5, ORC6, PA2G4, PABIR2, PABPC1, PAFAH1B3, PAICS, PARP1, PARP2, PARPBP, PAXX, PBRM1, PCBP1, PCLAF, PCNA, PCNT, PDS5B, PFDN5, PGAM1, PGLS, PGP, PHF19, PIF1, PILRA, PIN1, PKM, PKMYT1, PLA2G7, PLD3, PLK1, PLK4, PLXDC2, PMF1, PNRC1, PNRC2, POC1A, POLA1, POLA2, POLD3, POLE4, POLQ, PPDPF, PPIA, PPM1G, PPM1N, PPP1CA, PRC1, PRDX1, PRDX2, PRDX3, PRIM1, PRKAR1A, PRKDC, PRNP, PRR11, PSAP, PSIP1, PSMA4, PSMA7, PSMB2, PSMC3, PSMC5, PSMD2, PSME2, PSMG2, PTBP1, PTGES3, PTMA, PTPRE, PTTG1, PXMP2, PYGL, RAB32, RAB8A, RABAC1, RABL6, RACGAP1, RACK1, RAD21, RAD23A, RAD51AP1, RAD51C, RALY, RAN, RANBP1, RANGAP1, RAP2B, RBBP4, RBBP7, RBBP8, RBL1, RBM25, RBM8A, RBMX, RBX1, RCCD1, RDX, RECQL, RECQL4, RESF1, RFC1, RFC2, RFC3, RFC4, RFWD3, RGS16, RHEB, RHNO1, RIF1, RMI2, RNASEH2C, RNASET2, RNF13, RNF130, RPA1, RPA2, RPA3, RPL10, RPL12, RPL34, RPL35A, RPL39L, RPL5, RPS13, RPS27, RPS27L, RPSA, RRM1, RRM2, RUNX3, S100A11, S100A8, S100B, SAC3D1, SACK1D, SAE1, SAMD1, SAP30, SAPCD2, SASS6, SAT1, SAT2, SDCBP, SELENOP, SERINC1, SERPINB1, SERPINB6, SERPINB9, SERPINF1, SET, SF3A3, SF3B2, SFPQ, SGO1, SGO2, SGPL1, SH3BGRL, SH3PXD2A, SHCBP1, SIVA1, SKA1, SKA2, SKA3, SLAMF7, SLAMF8, SLBP, SLC11A1, SLC25A1, SLC25A5, SLC29A1, SLC2A4RG, SLC67A1, SLC7A7, SLC7A8, SLCO2B1, SMARCB1, SMC1A, SMC2, SMC3, SMC4, SMC6, SMCHD1, SMYD3, SNAP23, SNRNP25, SNRPA1, SNRPB, SNRPD1, SNRPD3, SNRPE, SNRPF, SNRPG, SOD2, SPAG5, SPC24, SPC25, SPDL1, SPP1, SQLE, SQSTM1, SRGN, SRP9, SRRM1, SRRT, SRSF10, SRSF2, SRSF3, SRSF4, SRSF7, SSRP1, STAB1, STIL, STK17A, STMN1, SUB1, SUMO2, SUPT16H, SUPT4H1, SUZ12, SVIP, TACC3, TAF15, TAF7, TAGLN2, TCF19, TCP1, TEX264, TFDP1, TGFBR1, TGFBR2, THRAP3, TIMELESS, TIMM10, TIMP2, TIPE2, TK1, TLR2, TMEM106C, TMEM107, TMEM109, TMEM14B, TMEM160, TMEM258, TMEM97, TMIGD3, TMPO, TNFRSF14, TNFSF12, TOP2A, TOPBP1, TPGS2, TPI1, TPM3, TPR, TPST2, TPX2, TRA2B, TREM2, TRIM28, TRIM59, TRIOBP, TRIP13, TRIR, TRNAU1AP, TROAP, TRPM4, TTF2, TTK, TTYH3, TUBA1A, TUBA1B, TUBA1C, TUBB, TUBB4B, TUBG1, TYMP, TYMS, TYROBP, UBA2, UBALD2, UBB, UBE2C, UBE2I, UBE2S, UBE2T, UHRF1, UQCC2, UQCC3, UQCC5, USP1, USP53, VDAC3, VIM, VPS29, VRK1, VSIG4, WDR26, WDR76, WEE1, XPO1, XRCC5, XRCC6, YBX1, YEATS4, YWHAE, YWHAH, YWHAQ, ZDHHC12, ZEB2, ZFP36L2, ZWILCH, ZWINT

Column: 40478_2026_2228_MOESM4_ESM.xlsx-Cluster_enrichment_analysis-Hasselmann_2019_PMID_31375314
Genes (322): A2M, AAMP, ABCG2, ACY3, ADAP2, ADGRG1, ADI1, ADISSP, AIF1, ALOX5AP, AOAH, AP1B1, APBB1IP, APLP2, APPL2, ARF1, ARF4, ARHGAP12, ARHGDIB, ARL6IP5, ARPC1B, BIN1, BIN2, BRAT1, BRK1, C12orf75, C1QA, C1QC, C3, CALM2, CALM3, CALR, CANX, CAPZB, CARD11, CCDC50, CCND1, CD302, CD53, CD99, CECR2, CKB, CMTM7, CNPY3, CORO1A, CREG1, CRYBB1, CSF1R, CSF2RA, CST3, CX3CR1, CYBA, CYBB, CYFIP1, CYSLTR1, CYTH4, DAAM1, DAB2, DAGLB, DAZAP2, DDOST, DDX5, DEPTOR, DEXI, DGKZ, EGFL7, EI24, EID1, EIF4A3, EMB, ENG, ENTPD1, ERP29, EZR, FCGR3A, FCGRT, FES, FGD2, FIRRM, FKBP1A, FLOT1, FOLR2, FOXN3, FPR1, FRMD4A, FSCN1, GABARAPL2, GAK, GAL3ST4, GAPDH, GATM, GIMAP1, GIMAP4, GIMAP6, GLIPR1, GLUL, GNA15, GPN3, GPR183, GPR34, GSN, GSTM3, GSTM4, H1-0, H3-3A, H3-3B, HCK, HCST, HMGB1, HNRNPA2B1, HNRNPK, HPGDS, HSBP1, HSP90B1, HSPA5, HTRA1, ICA1, IDH2, IER3, IFT74, IGF1, IGSF21, IGSF6, IL16, IL3RA, IL6ST, INTS10, IRF8, ITM2B, ITM2C, ITPR2, JAG1, KCTD12, KCTD5, KDELR2, LAIR1, LAMP1, LAPTM5, LGMN, LMAN2, LPAR5, LPAR6, LTC4S, LY86, LYL1, LYVE1, MAF, MANF, MAP4K4, MARCKS, MATK, MDM4, ME2, MEF2A, MEF2C, MERTK, MGST2, MKNK1, MLEC, MNDA, MORF4L1, MPEG1, MRC1, MYDGF, NAIP, NBL1, NCKAP1L, NDRG2, NDUFA5, NDUFC2, NHSL1, NINJ1, NPC1, NSL1, NT5C, NUCLEOLIN, OAZ1, OAZ2, OLFML3, OSBPL11, OSTF1, OTULINL, P2RY12, P2RY13, P3H2, P4HB, PACSIN2, PALD1, PAQR7, PDIA3, PDIA4, PDIA6, PDK4, PDLIM2, PFN1, PGK1, PIH1D1, PIP5K1B, PLD3, PLD4, PLVAP, PLXDC1, POGLUT3, PPHLN1, PPIB, PPP1CC, PPP1R18, PRDX2, PRKCA, PRPF38B, PTGS1, PTMA, PTPRE, RAB3IL1, RAB5C, RAC1, RASAL3, RB1, RBM19, RBM38, RGS10, RGS18, RGS19, RHOB, RIN2, RNASE6, RPN2, RTF2, RUBCNL, SCAMP2, SCARF1, SCP2, SEC11C, SELENBP1, SELENOF, SELENOT, SELPLG, SEMA4D, SERPINB6, SERPINB9, SERPINF1, SFMBT2, SFT2D1, SH2B3, SIGLEC10, SINHCAF, SKP1, SLC12A5, SLC15A2, SLC16A3, SLC29A3, SLC3A2, SLC40A1, SLC4A7, SLC7A8, SLCO2B1, SMAP2, SMIM30, SMYD3, SNX18, SPCS2, SPECC1, SPINT2, SPNS2, SPNS3, SRGAP2, SRGAP2B, SRGAP2C, SRP9, SSBP2, SSR1, SSR4, STAB1, STING1, STMN1, SUCNR1, SUMO2, SUSD3, SYT6, TAL1, TBXAS1, TECR, TESC, TGFB1, TIAM1, TLE4, TLE5, TLR10, TM6SF1, TM9SF2, TMBIM4, TMBIM6, TMCO1, TMED2, TMED7, TMED9, TMEM119, TMEM273, TMEM50B, TMEM59, TMIGD2, TNFRSF13C, TNFRSF1A, TNFRSF21, TPI1, TPM1, TSPAN7, TSPYL1, UBB, UBE2N, UBL3, UQCR11, USP53, VCP, VDAC1, VSIG4, VSIR, WASF2, WLS, XBP1, YWHAE, YWHAH

Column: 40478_2026_2228_MOESM4_ESM.xlsx-Cluster_enrichment_analysis-Unnamed_79
Genes (221): ACER3, ACSL1, ADAM28, ADGRG1, AKAP13, ALOX5, ANKS1A, ARHGAP26, ATF6, ATP13A3, ATP1B3, AUTS2, BACH1, BASP1, BCL6, BIN1, BNIP3L, C5AR1, CD14, CD163, CD55, CD69, CD83, CEBPD, CELF2, CEMIP2, CHD1, CHST11, CHSY1, CIITA, CPEB4, CPVL, CREM, CTSB, CTTNBP2, CYRIA, DCAF6, DDIT4, DDX10, DDX21, DENND3, DNAJC3, DOCK5, DPYD, DSE, DUSP1, ELF2, ELL2, EML4, EPB41L3, ERC2, ETS2, ETV6, F13A1, FAM110B, FAM13A, FAM177B, FCGBP, FCGR1A, FCGR2A, FCGR3A, FMNL2, FNDC3A, FNDC3B, FOS, FOXP1, FTH1, FYB1, GAREM1, GK, GLUL, GNA13, GOLGA4, GPR155, GPR183, GRAMD1A, GRB2, H2AC6, HAMP, HCK, HERPUD1, HIF1A, HIVEP2, HIVEP3, HSP90AA1, HSP90B1, HSPA1A, HSPA1B, HSPA5, HSPH1, IGSF21, IKZF1, IKZF2, IL17RA, IL1B, IL1RAP, IL4R, INPP4A, IPCEF1, IRS2, JAK3, JAZF1, KCNIP1, KCNMA1, KLHL2, KLHL6, KYNU, LAP3, LCP2, LIMK2, LRRK2, LY96, MALT1, MAN2A1, MAP3K8, MB21D2, MBNL2, MGAT5, MKNK1, MS4A6A, MSR1, NAMPT, NCK2, NIBAN1, OLR1, P4HA1, PADI2, PAG1, PAPOLG, PCNX1, PCSK5, PDCD4, PDE4B, PDE8A, PELI1, PFKFB3, PHC2, PHF21A, PIK3AP1, PLSCR1, PLTP, PPARD, PRDM1, PRKAG2, PRKCA, PRKD3, PTK2, PTPN1, PTPN2, PTPRC, PTPRE, QKI, RAB1A, RAB20, RAB31, RALGPS2, RANBP2, RAPGEF1, RASSF2, RASSF4, RBPJ, REL, RGS1, RNF144B, RNF149, RPS6KA3, RUNX1, SAT1, SCFD2, SCIN, SDCBP, SEC14L1, SETBP1, SGK1, SH3PXD2B, SH3RF3, SH3TC1, SHOC1, SIPA1L1, SIPA1L2, SLC11A1, SLC1A3, SLC22A23, SLC2A3, SLC2A5, SLC7A5, SND1, SP100, SPATA13, SPATA6, SPP1, SPTLC2, SPTLC3, SRGAP1, SRGN, SSH2, STAT3, SWAP70, SYTL3, TBC1D14, TBC1D2B, TBC1D8, TCF4, TFRC, TGFBR1, THEMIS2, TLR2, TMEM163, TNFRSF1B, TNFSF13B, TTC7A, TYMP, UBXN2B, UGCG, UST, VMP1, VSIG4, WDFY3, ZFP36, ZFP36L1, ZNF331
